Gene lists read by software from the paper's tables and supplementary files (Rummagene). Names were converted to human gene symbols, whatever the organism studied; row order is not kept.

Genes (1621): PACSIN2, CLDN5, CPEB3, RPL36, RASSF8, SERPINE1, CACNA2D1, ABLIM1, CARD11, LUM, HSPB1, ZBTB20, TPSD1, PTGS1, ACAT1, MGAT4A, ENOX1, DENND2B, TXNRD2, MS4A2, TAPBP, ZBTB16, GSTA1, NRXN3, TNNC1, CAMK2D, FAM43A, TENM3, PRKCI, GSTA2, RPS7, GRK3, FABP5, CAV1, PGRMC1, GNG2, STARD7, TLN2, PARD3, TJP1, ZBED11, TPSAB1, EBF1, CRB2, APLP1, SRSF7, TSTD1, SOS2, NTRK2, TACC1, CMYA5, ARHGAP32, HIP1, S100A4, GBA3, FCER1G, GPHN, PLCL1, CYTH3, LMCD1, EPB41L5, COXFA4L2, PTPRC, ASS1, SORBS2, CD83, STAT3, NRIP1, MITF, FCHSD2, RPSA, ZBTB46, ITIH5, CD3D, ASH1L, GULP1, SAMD8, PBX1, POSTN, DGKH, IQCJ-SCHIP1, ATP1B3, TGOLN2, EGR1, ITPR2, SH3RF3, SRGAP1, RGS13, ARHGEF7, KIF5C, IDS, MYH10, AREG, ERBB4, LOXL1, TNFAIP6, CCDC148, RHOC, GPSM3, PTPRO, RGS1, SGCB, TUBA1A, CRYBG1, TRAPPC4, RASGEF1B, ABCA1, JUP, PRDM5, CLIP3, CCS, RIC3, SNCA, TSHZ2, PRKCH, SLA, MAP1B, C1QB, PLOD2, RGS10, NINJ1, RARB, KIF13A, DACH1, LMNA, PTPRK, NOTCH2, UQCR10, GAPDH, FLRT3, QDPR, UGT2B7, RARRES2, RPS2, BCL2A1, RBM47, PLPP1, AOC3, TIMP2, MAFB, PDE1C, NDRG1, RPS6, DDN, STAT4, PLAAT4, ARID1B, SBF2, CREM, MYO5C, APOL1, TMEM91, PARD3B, VWA5A, POLA2, CYP3A5, ZDHHC6, NEDD4L, HMGN3, SERPINH1, SLC38A10, CD59, ATP10A, SERINC5, LPCAT2, FABP7, CRELD1, APLP2, RAI14, NHERF2, OLFML2B, ARHGAP42, COBLL1, SERTAD1, CAPN2, ELF3, VAMP8, SAMHD1, KDM6B, MTRES1, RPL18A, FNBP1L, NMB, ABCC9, AKT3, CLEC2B, SPTBN1, COL15A1, DIAPH2, HLA-DRB1, TCF7L2, AFF4, KIF12, BMP2K, CAVIN2, SPARCL1, CRIM1, S100A10, HERC1, ACAA2, PCM1, RPL7A, ITM2C, KHK, GPSM1, TMBIM4, TMSB10, GJA4, USP46, IKZF1, TNS3, COA8, COL4A3, ITPR1, NBEAL1, CDK14, DYNC1I1, CTSC, SERPINA1, SLC48A1, GRIK2, CA2, FNDC3B, ADORA1, SYAP1, LRFN4, EIF4G3, TBC1D1, ADGRL3, BLVRB, PCOLCE2, RAPGEF3, NOVA1, RGCC, BICDL1, CALHM5, PRKAR2B, CPNE8, TNS2, CPA6, ERRFI1, FTL, UBE2H, BEX4, CA12, CD44, KCNJ16, CAST, RPS12, GATA2, AASS, DDIT4, RPL8, LAMC3, RIN3, VAMP5, TAMALIN, NFE2L1, FRY, PHF21B, SPARC, CNN1, RHEX, C1QC, ABLIM2, ANKRD9, ZNRF3, PIP5K1B, CLEC11A, LY6E, SVIL, ANXA2, SPAG9, B9D1, WASL, INSR, COXFA4, CELF2, BPTF, HSBP1L1, RPS14, NFASC, MGAM, CD7, ITGB5, PEA15, NFKBIA, MAP3K20, JPH2, FBXO2, LZTS1, INPP5D, SORT1, SLC16A3, NFIC, TMEM106B, ITGAV, NRGN, ERBIN, MAGI2, FRYL, PBX4, SYNPO2, ARID4B, ARHGAP23, PPP1CB, NME2, PPIB, MCC, CD247, IP6K3, HTRA1, RORA, VASN, NT5E, PLCD3, SOD1, ARHGAP28, BBLN, TMEM37, ARL4C, PCSK6, NRG3, PIM2, CKB, PCED1B, CDKN1C, ELMO1, METTL5, MT1F, ZFAND3, RPS8, BHMT, TPI1, NUP153, LARGE1, SERPINB1, SGIP1, DENND3, PRNP, RAMP3, CD24, TUBB2A, ADARB1, SOD3, PRKCA, SSR4, STMN1, FOSL2, ACER3, SBSPON, PLCE1, TRIM8, RPL31, RHEB, B4GALT5, TLE4, SMIM24, UTRN, CERS6, UBE2D2, MGAT5, APOLD1, PNP, SLC8A1, CYTH1, MACF1, PTBP3, CDK2AP2, MYO9B, SLC2A12, GLUL, GEM, TIMP3, MRTFB, OLFML3, RASL11B, ARHGAP44, AFDN, SON, F2R, RNF145, PFN1, PLAUR, EMILIN2, COL8A1, CALM1, CNDP2, STXBP2, BAIAP2, MT1X, MYO1C, NIBAN1, FAM20B, ROBO1, SEMA3B, SRGAP2, LSP1, TEAD1, CDC42EP5, S100A6, C1QL1, PAX8, PRMT2, MGST1, FRMD3, PCBD1, LIMS2, CCDC85C, VTI1A, CRISPLD2, PLAAT3, APOD, BAMBI, ANO1, KIT, COL12A1, S100A16, CYS1, ELN, TMEM44, EPS8, JMJD1C, INF2, FRMD1, TCF4, TMEM98, DMD, HMGB2, SHROOM3, PLEKHA1, ARF6, NHS, FBXO21, NPC2, SRGN, LCP1, MYLK, SULF1, CD9, IFITM1, ROCK2, RETREG1, SEC62, PPDPF, TTC28, UBE2E2, NLRP1, RHOH, C1R, TSLIG3A, BIRC3, MIOX, HSPB6, TMEM176A, AUTS2, VSIG8, CD3E, RASAL2, DOCK6, NRP1, TXNIP, NQO1, COPZ2, F3, IGFBP5, STARD3NL, ZC3H7B, HNRNPH1, PDLIM2, SMAD3, SUGCT, SDK1, PRKX, CLIC5, TSC22D1, RRAD, SPOCK1, COL3A1, SLC1A5, PALS1, AHNAK, PKM, ANXA1, AGTRAP, ADGRE5, TPM1, ST3GAL6, RUFY3, CDC42EP3, CD151, SEPTIN6, NPHS2, MT1M, MIF, WWOX, FOSB, DAAM2, CADPS, GPR183, PPM1L, CANX, CEACAM19, FOXO3, CMBL, ARRDC2, CUX1, PPP1R14A, CNST, CREB3L2, FXYD1, TSPAN2, ID3, PLD3, VKORC1, RCAN2, PRKG1, PRUNE2, LAMP1, GATA6, MIB1, CFH, HES4, IFI27, RANBP2, IL33R, HLA-DRA, NEBL, PGK1, PPIC, DOCK5, APRT, DOCK4, SETBP1, RABGAP1L, LPP, SH3D19, RAMP1, UBB, BTBD9, SMCHD1, ARHGAP17, FYB1, VCAM1, CFAP45, CERCAM, PCYOX1, HLA-DQB1, FBXO34, SLCO3A1, NUPR1, NDUFA7, ARHGEF3, MYOCD, PFKP, ZFHX3, TTN, CTNND1, WASHC1, PTGDS, ST6GALNAC3, ENO1, ANGPTL4, NPR1, ZNF185, DNAJB1, NNMT, HIPK3, CA10, USP53, DOCK2, ETHE1, GRN, SLC25A5, CLIC1, NDRG2, ARHGEF16, PELI1, LTC4S, UBR5, TCEA3, NCOA3, RBPMS, FILIP1, ITM2A, SPSB1, CSRP1, PCMTD2, RPL7, GCSH, BACE2, MANSC1, ZEB1, FADS3, SFMBT2, PODXL, COL23A1, ACTA2, ALOX5AP, SPATA18, GABPB1, MEIS1, GPR65, RERG, MT1E, NPR3, TCF21, CDC42SE2, TANK, SIK2, RPS25, MRPL33, WFDC2, PPP2R1B, ANK2, ECRG4, TPST2, GPX4, KBTBD11, BEX3, PTPRG, ITGA3, GET1, POU2F1, ELOB, DHRS3, ADM, CNTN1, WFDC1, LAMB1, LIMK2, ZFYVE9, CRACD, USP9X, PMVK, NCOA1, TNIK, MAP4K4, SOCS3, CCL2, PRDX5, TNFAIP3, FMNL2, TAF15, MYO1E, PRR5, NLGN1, TMA7, ARHGAP10, SRGAP2C, CASZ1, ANKRD33B, FGFR4, STAG1, CD37, TMED3, SLC9D1, LRMDA, NECAB1, SPECC1, DYNLT1, PPP1R12B, INSYN1, STON2, RDX, DUSP23, SLC17A3, KLF12, SLC45A1, DEFB1, CHD3, ANO3, RSPH3, SH3TC1, ASXL1, HDC, ANKRD28, RPS6KA5, LEPROT, TRERF1, ACSL4, PDLIM3, CARMIL1, BST2, CTBP2, ITGB8, FBN1, PON2, GZMB, CXCL12, PARD6B, MSRB3, GNLY, IRAK3, SPTB, ACKR3, EFCAB13, TAGLN, PPP2R5C, STX7, ODC1, DAD1, VWA1, KLHL42, SMYD3, SLC18A2, RNF152, CXXC5, KRT8, ATP5IF1, OCIAD2, SSB, VEGFA, TMEM259, SERF2, MT1G, IMMP2L, ADAM12, DCDC2, TPT1, TGFBR3, PDK4, HLA-DPB1, NTRK3, SH3BGRL3, RAB27B, PDE10A, CLDN3, MAP3K8, SDC2, ISLR, ARHGEF12, PTH1R, IGFBP6, DYNLRB1, SRP9, SPINT2, UBR3, GALC, CCN2, ECE1, MAML2, ACTG1, PTPN21, TUBA4A, PCOLCE, RPS28, NES, P4HB, NDUFB2, C11orf96, SYTL3, SERINC1, PIGS, TLE3, DUSP6, LDHA, RANGAP1, TCF12, CTSW, ARIH1, RCN3, LAPTM5, TUSC3, TMEM131L, S100A11, MBOAT7, LGR4, COL1A2, PLAC9, ANKS1B, NDNF, ATOH8, SYNJ2, ALS2CL, ITK, DNMBP, PTPN12, ARHGAP6, NCOR2, RAPGEF5, TPPP3, IGFBP2, DYRK1A, TMEM150C, FXYD2, AMIGO2, TRIM54, VAMP2, TCN2, CR1, RPS27L, CHD9, KRT19, GCSAML, ANGPT1, NHSL1, MTSS1, SOCS1, DENND2A, NKD1, PCSK1N, CXCR4, ATP6V1F, PROCR, ORMDL3, DMAC1, SNCG, SPATA13, GADD45A, ISG20, NFATC2, SMPDL3A, CLU, KLK6, PAM, CSPP1, RUNX3, ID2, TYRO3, TNNT2, NDUFA3, CGNL1, CALM2, MAP2, C1orf21, MSLN, AFF1, C1S, NAT8, VCAN, GAS1, CAMK1D, PTGER4, MCAM, CRY1, MSI2, LAMA2, MYLK3, HPGDS, DCXR, PDLIM7, MXRA7, TECR, FOLR1, ARHGAP24, TCEAL4, ENPEP, P2RX1, CPEB4, ASPN, DOK2, CLEC16A, PCMT1, TOM1L2, C1QTNF1, EBF2, CPM, MAML3, PHACTR4, RIPOR1, FHL2, CSF1, CXCL14, GPX3, CD69, HNRNPU, RBMS3, C12orf75, RBFOX1, SQOR, SEMA5A, ZNF609, ARHGAP15, EXPH5, SLC12A2, CTSK, MAPRE2, CLDN11, HIPK2, CTSD, CHST11, ANK3, CDC42BPA, FRMD4A, INTS6, SPP1, RNF130, GALNT14, PRKD1, GJA1, RPS15A, THSD7A, MSRA, SEMA3G, FAM89A, CECR2, AKNA, HPGD, NTN4, PLTP, KIF13B, HLA-DQA1, FOXC1, CD53, SCOC, CCN1, VGLL4, STAT1, COX4I2, B4GAT1, LMX1B, PALLD, UNG, BAZ2B, ITGB2, G0S2, BNIP3, FAF1, CST3, LMO2, DCN, LRP10, AIF1L, SESN1, PPP6R3, PIEZO1, HSPE1, CD2AP, SVIP, DNPH1, SKAP1, SLC6A13, DYNLL1, PHACTR3, LNX2, ZEB2, LEPROTL1, RCOR1, NFAT5, PSAP, RPS13, RPS26, CNTN4, PLEKHA7, CDK15, THSD7B, RERGL, HSPA6, COL14A1, SELENOP, PDS5B, ARHGAP18, CYB5A, FNIP2, COL4A1, EVI5, BCAR3, SUN2, APOL2, TMEM233, ZNF804A, SOX6, SPOCK2, ATP2B4, MYCBP2, ADAMTS2, CKLF, RPS19, HPCAL1, EMC10, WWP1, PTP4A3, RPS27, TMED9, WT1, CAVIN3, SAMSN1, PTPRD, HSP90AA1, RPS21, PPA1, C1orf115, NEDD9, ADGRF5, CTSV, SDF4, PHYHIP, IQSEC2, RPL38, NDUFC1, EPCAM, EIF3M, ELL2, ZFPM2, DOCK1, GMFG, ADAM17, IARS1, RGS6, RPS18, KALRN, TSEN54, TMCC3, IQGAP2, NAPEPLD, KAZN, CDS1, SMIM1, GRIK3, FGF1, DNAJB2, PPFIBP1, JAK2, KLRD1, PPP2R3A, CD47, KLRB1, SELENOW, HILPDA, STK33, KMT2C, REL, DUSP1, GSTP1, LAT2, TMOD3, STARD13, MAN2A1, PRDX4, ADAMTS19, GOLIM4, NFKBIZ, PDE4D, ZNF331, THY1, ARID1A, KLF9, LAPTM4A, AKAP6, SEL1L, NPNT, FBLN2, CORO2B, LTBP4, SQSTM1, CTNNBL1, HSP90B1, STK4, CDH13, AEBP1, MRTFA, NF1, PKP4, SH3BP5, PLEKHH2, CHPT1, DMKN, SULF2, APLN, CYRIB, KIF1C, FTH1, TENM2, COL4A4, SOX5, FHL5, RAC2, UQCC3, TIMP1, BMP7, SMCO3, SCAPER, AKT2, MYO1B, SLC44A2, KIF1B, TEF, PARP8, ABCC1, MBD5, GHR, CRYL1, BIRC6, PTPN14, PTK2, NFIB, DENND5A, ERN1, RCAN1, IGFBP7, PCMTD1, GGT5, RPL36A, LBH, GPC6, CD36, CCL3, DLG2, RYR3, NPAS3, ELF1, WIPF3, ARHGEF37, CAVIN1, MRPL20, JARID2, AKAP12, HMGN1, RUNX1T1, GADD45B, GPX1, CRLF2, FBXL7, RPL41, IRS2, EMILIN1, RNF220, PRDX6, FER, ID1, SPRED2, ACSM2B, MSL1, CTTNBP2, IL2RG, CD63, PDE3A, WASHC3, DPP6, RPL17, CPA3, DLG5, CD2, TSPAN5, CD96, UNC13B, RAPGEF2, GPNMB, ABRACL, EHD4, MROH1, ATOX1, KIRREL1, MKLN1, CYBA, SLC16A10, PPP3CA, EGLN3, GAL3ST1, BMPR2, ADGRE2, MAPT, USP34, RGL3, DCBLD2, NOS1AP, SPTAN1, MRGPRF, SDC4, BNC2, MCTP1, PTPN13, EGFR, SLC22A5, AHR, SPCS3, MED13L, EFNB1, MMP11, CTDSPL, LTBP2, CHI3L1, RPL26, NR4A2, PHLPP1, KLK7, PPP1R16B, FZD2, TRAK1, HINT1, HIGD1B, TST, DOK6, PRKN, PERP, OSTF1, PPARD, NTM, SLC7A8, MYL12B, DAG1, FKBP5, CAPG, PRELP, KIAA1549, NSMCE1, SNX25, PIEZO2, FKBP10, CCBE1, WFS1, SH3BGRL2, TMEM176B, SLC7A5, EPDR1, TNNI1, DPYSL3, SIRPA, AGRN, MFSD6, DLC1, GPRC5A, FN1, CD81, ZBTB7C, MYH11, FAM180A, COLEC11, ERC1, ANKH, MAPK10, PDZD2, SEZ6L2, ACTN4, CCDC80, TNC, CCDC198, MAP6, ARHGEF6, RBKS, HEBP1, IKZF3, TSPAN4, NUCB1, ARRDC4, ATP1B1, SHISA2, GTF2A2, EPB41L2, ANAPC16, SPIDR, CNKSR3, ANXA4, PAPSS1, DCLK1, TYROBP, FLNA, DDR1, DAB2, WDFY3, GMDS, CCDC91, NHERF1, ATXN2, IL7R, ARHGEF26, TM4SF1, EMP1, C1orf122, ITM2B, DAPK1, PRX, CSDC2, YBX3, MYO1D, NTNG1, PARD6G, PLN, REPS1, ADAMTS9, CEP85L, CNOT6L, TNFAIP8, ALDOB, MAP4, NLK, KCNQ3, HCST, MYH9, SAT1, MZT2B, SSBP2, PDE8A, MOB3A, TCEAL2, SEPTIN11, CD52, CTNNA3, HSPA1A, PLEKHA5, PVR, CRIP1, CDC14A, LDB2, FHL1, ZFP36L2, FYN, PHF20, TNS1, AQP3, SLC35F1, SPON2, BATF, PRR16, STAP2, SCD5, TPM2, ADIRF, ANGPT2, C7, S100A13, CAMK2G, TACC2, KCND3, LGALS1, RACK1, NCSTN, COL16A1, PDE7A, PDE5A, CCL4L2, PFN2, ENPP3, ANKRD17, TNRC6B, DEPP1, MLPH, AIF1, DNAJB9, FOXD2, GJC1, PAQR7, PEAK1, KCNH2, STX3, SLC3A1, UBR2, SGK1, SELENOM, EMP3, CLDN4, RERE, BGN, CD82, CA9, CCL4, CCDC92, NHSL3, TMEM245, ENAH, SHANK2, CBLB, SRGAP2B, COX7C, UNC5C, GAS6, COL18A1, TYMP, SAMD11, CACNB2, HLA-DPA1, AFF3, CST7, SH3RF1, PLXNB2, NID1, ROCK1, ITGA1, CHPF, BCAM, MYL9, DST, CD74, MFGE8, PDLIM5, SIK3, FAT1, CLIP4, KANK1, MGP, AMOTL2, CDK8, CALB2, COL1A1, INTS12, GZMH, KCNIP4, RIDA, SAMD4A, NFIA, SNRPN, APOE, ST6GAL1, RPS5, CYGB, SLC25A4, EPAS1, CALD1, COL13A1, GATM, ARMH4, UBC, DDX27, CORO1A, SLC25A6, TSPAN12, GSN, SLC2A3, MME, FNBP1, VSIR, HMGN2, GZMA, RPL28, FAM20C, MYL12A, MYL3, COL25A1, EFNB2, GZMK, FAM81A, PPFIA4, SRM, SORBS1, NKG7, RELB, P4HTM, PTEN, MARCHF3, ARHGDIB, BKGD, EZR, ECH1, CD248, INHBA, PRKCB, MBNL1, MAOA, LOX, PC, EEF1B2, MFAP4, CLTCL1, DACH2, RHBDD2, TCF7L1, PDIA6, POLR2L, ECHDC2, ARHGAP26, TMEM178A, PLIN2, CLMN, EMCN, CTNNBIP1, FBLN5, PITPNC1, PTMS, PATJ, THBS2, ACAP1, TET2, FOXP1, HIGD2A, FBXO17, MICAL2, IGF1R, TGFB1, COX7A2L, CITED2, BICC1, DGKG, STK17B, SLIT3, SNTA1, PTPRQ, SPRY1, ZSWIM6, IL32, IFITM3, SYNPO, PICALM, MEIS2, PARVA, CSRP2, CEP350, ATP2A2, PLCB4, PDZK1, LCP2, APBB2, CMC1, NFKB1, HECTD4, CCDC102B, LGALS8, MTHFS, TBXAS1, ADD3, LRRC2, BEX2, EFEMP1, PDZK1IP1, TNFRSF1B, SLC25A37, PLXDC2, KCNA5, LITAF, THBS1, CACNA1C, PAK1, PABPN1, TPSB2, B2M, RASSF7, P3H2, FBXO11, TRIO, CCL5, DDX17, NICOL1, SLC38A11, SLC28A1, UACA, BICD1, LINC02798, DUSP2, CXADR, EFHD2, HSPA12A, DSTN, BST1, GPC3, PLA2R1, MXRA8, CD48, ASAP1, WDR49, INPP4B, CALR, PDPN, SMURF1, LRP2, MAOB, COL6A3, ACTN1, AGAP1, ASAP2, TXNRD1, OAS1, PARVB, RPL12, WDFY2, FHOD3, HSPA1B, SNU13, ALOX5, ADCYAP1, HSPG2, RHOBTB2, SMAD6, TMEM266, SYNE2, GLYAT, CYTIP, ITGA11, PHLDB1, COL4A5, KIAA1671, PDE7B, AKAP13, PRSS23, IMPA2, SLC24A3, GDF15, IL18R1, RBP5, MTHFD2, C8orf58, ABI3BP, RPLP0, PRICKLE2, KLHL29, LMOD1, CRYAB, TOP1, MZT2A, NECTIN2, ELOVL5, COL5A1, TPD52, BACH1, MAST4, MARCKSL1, MGAT4B, GSE1, SLC31A2, DPYD, BCAS3, KLF7, LTBP1, SNX8, FXYD5, MAL2, RGS2, KRT18, MAPK1, PLBD1, SLK, CCNH, SMAP2, METRNL, ROBO2, FMN2, PDE4DIP, NPHS1, PPP1R15A, SLC22A2, DPY19L3, RPS29
Column: jitc-13-1-s004.xlsx-Fibro-gene_id

Genes (1628): COL1A1, PATJ, CCDC148, CD151, SMYD3, IQGAP2, TMED3, PLEKHA7, ERBB4, KLRB1, LGALS1, NT5E, MYL9, SPRY1, ITGAV, PPARD, CNOT6L, GADD45B, COPZ2, RPS28, LAMA2, NMB, P2RX1, USP46, PDLIM5, GSTA1, DENND5A, SPON2, SGIP1, CD63, SLC35F1, EGLN3, TACC2, LARGE1, ACAT1, KCND3, RBPMS, CDC14A, RBKS, HIGD2A, TMEM98, ZNF804A, NFATC2, B4GALT5, NHERF1, WT1, RBM47, VEGFA, ZBTB16, GPR65, ROBO2, SPARC, SRGAP2B, CDH13, CSRP2, NR4A2, FLNA, SERPINB1, PLIN2, CMYA5, TMEM106B, GJA4, TPI1, SMAP2, ANXA4, C1QB, ITPR1, FRYL, ID1, KCNA5, PRKD1, SPIDR, RNF145, GABPB1, PGRMC1, SHROOM3, PDLIM3, MSLN, GMDS, MZT2A, SEZ6L2, CD37, UBC, ITGB8, TSLIG3A, RAB27B, PTPRQ, IFITM1, HSPA1A, ANGPTL4, TCEA3, LCP2, TIMP2, KCNH2, KMT2C, PAX8, PHACTR3, MEIS1, GSTP1, CAMK2G, PON2, STON2, PLEKHA5, BNC2, BST2, FHL5, KDM6B, GPX1, CCN2, PIEZO1, ARHGAP6, CD248, MFGE8, ITPR2, SLC44A2, CAST, ARHGAP28, LMX1B, METTL5, ATP2B4, MMP11, ANXA1, NES, GRK3, SCOC, LBH, NEBL, NTNG1, CFAP45, RPS2, NHSL3, CNN1, MRPL20, PTGDS, APOL1, CPA3, EPCAM, SYNPO2, MAPK10, GSTA2, SVIP, COL25A1, SEL1L, PHF20, TNS3, CLEC16A, SBSPON, TYMP, IP6K3, STK33, RERG, MRPL33, ACAA2, HPGD, SOD3, TJP1, KHK, RBP5, ZNRF3, MT-CO3, NKD1, NAT8, ITGA3, SYTL3, NTN4, AFF3, TGFB1, NOS1AP, FAM20B, NKG7, PLXNB2, SLC25A37, FYB1, SNX25, NBEAL1, HMGN2, NOVA1, ZFAND3, VWA1, SLC16A3, NPC2, PDE8A, DYRK1A, MBD5, MAP2, FCHSD2, LTBP1, FGF1, SH3BGRL2, LGR4, TCF12, SPTBN1, ASPN, AFF1, NECAB1, NDNF, SKAP1, PARVA, TNFRSF1B, HLA-DRB1, NLGN1, UBR2, SAMHD1, PTPRC, SHANK2, PPP2R5C, VKORC1, MT1F, TMEM37, INF2, ADCYAP1, GLYAT, JPH2, GJA1, S100A11, HIPK2, MGAT4A, PPA1, PPDPF, IRAK3, PICALM, S100A6, SDK1, GSN, NPR1, WDR49, EIF3M, CCN1, GPC6, CD7, MAML2, SRGAP2C, CXXC5, RPL12, C11orf96, ANGPT1, UTRN, RANGAP1, RPS13, CA10, RPL36, PTGER4, CLU, TNIK, GLUL, EPB41L2, FNBP1L, SPRED2, ADIRF, RRAD, ARL4C, RIDA, DMD, DACH1, FMNL2, ADORA1, BACH1, NNMT, MAN2A1, DLG5, CD48, NSMCE1, AKAP6, KRT8, TSPAN12, MSL1, RPS6KA5, TSHZ2, CLEC11A, POLA2, PODXL, INSR, IDS, TMA7, ZSWIM6, NF1, KALRN, DCLK1, ITK, CDK15, ACTN4, MRTFA, PC, PDZD2, FAM20C, SGK1, CTTNBP2, RAPGEF3, TCF7L2, KLF9, MYOCD, CD44, RGS2, ADGRE5, GPX3, KIT, RAPGEF2, LY6E, RPL41, ACER3, NPNT, DOCK4, MAL2, DPP6, ABI3BP, RCOR1, JAK2, MS4A2, CNTN4, PTPRK, C1orf21, WIPF3, CALR, HSPG2, TPM1, CYBA, FHL1, LMNA, SMIM24, HNRNPH1, SRGAP1, TRERF1, FAT1, DOCK6, PPM1L, UQCR10, ZEB2, P3H2, CCDC85C, TUSC3, AGAP1, FBXO2, UBR5, STMN1, NPR3, NDUFB2, SRGAP2, PRSS23, EMILIN1, ANGPT2, PKP4, EMC10, COL4A3, YBX3, TAGLN, HNRNPU, BATF, ARHGAP23, TOM1L2, GJC1, DLC1, DSTN, CDC42BPA, RGCC, IGFBP7, IGFBP5, NECTIN2, KRT18, TBC1D1, CFH, CSF1, MT1X, PEAK1, REPS1, CLIC1, CPA6, PCM1, PDZK1, FNDC3B, NHS, ARRDC4, FRMD4A, ARHGAP17, TUBA4A, ID3, DDN, AMOTL2, MICAL2, PPIB, CHD3, LMO2, SERPINA1, BHMT, B2M, CLIP3, FOXP1, STARD7, PFKP, CD3E, CECR2, RUFY3, IQSEC2, ODC1, SNTA1, HCST, NPHS2, APLN, PDE3A, TUBA1A, SPOCK2, FAM81A, FBXO11, PPIC, PCMT1, SERTAD1, NCOA1, PLCL1, ELN, CALHM5, ABCC1, NRG3, MAML3, TSPAN5, PTPN12, AHR, DENND2A, STAP2, BEX3, RYR3, CST7, TMEM266, KIRREL1, PLCD3, CCDC91, LRMDA, IGFBP6, TNNI1, DST, RPL17, SERINC1, PFN2, ELF1, LIMS2, TPM2, PLCE1, COX7A2L, ADAM17, PDLIM2, TMEM233, FKBP10, EGFR, FBXO17, PLEKHH2, ABCC9, NHSL1, P4HB, MACF1, FAM89A, GULP1, CYRIB, IMPA2, ASAP1, QDPR, MCAM, DAD1, ASS1, CRACD, RNF152, REL, MCC, INPP5D, SSR4, KIF13A, FAM43A, PLAUR, GPRC5A, CHI3L1, TRIO, HECTD4, SERINC5, ERRFI1, CEACAM19, WFS1, KLHL42, SULF2, VTI1A, NTRK3, JARID2, LRRC2, SELENOP, HES4, CALD1, PPP2R3A, ARID4B, TXNRD1, WWOX, SEMA3G, MAOB, LEPROTL1, DACH2, GPR183, SAMSN1, SON, KLK7, CTSW, HEBP1, GPX4, TET2, PRUNE2, ITGB5, TBXAS1, ELL2, ARHGAP42, FBXL7, LMCD1, RASGEF1B, ARID1B, DOCK5, IKZF3, CDKN1C, ANK3, MTHFS, NFIA, GRIK3, UACA, TCF4, ANKRD33B, THSD7A, C12orf75, RBMS3, ARHGAP32, PPFIA4, RERE, ERBIN, ACAP1, KAZN, RPS5, RPS8, ACTG1, PPP1R16B, ECRG4, NUP153, FRMD1, VSIG8, UBB, TST, MAP4, EPB41L5, ATOX1, CYTIP, FOXO3, SNCG, SLC2A3, GATA6, NFKBIZ, NTRK2, SVIL, LPCAT2, ARHGEF16, CMBL, STK4, STAT3, FCER1G, CNTN1, SDF4, GOLIM4, NCOA3, ANK2, LAPTM5, MAP3K20, GZMB, S100A10, DYNLRB1, RUNX1T1, CORO1A, DEPP1, OSTF1, SORT1, RUNX3, AIF1L, NME2, CCDC102B, TAPBP, ADM, INPP4B, TMEM245, RBFOX1, ADAMTS2, PIEZO2, TCF7L1, EPS8, PTPN14, RACK1, PABPN1, SIRPA, BST1, CERS6, MIOX, RAMP3, CLDN4, KRT19, CLIC5, UBE2D2, DDX17, SLC25A5, MBNL1, SOD2, SH3RF1, FKBP5, CXCR4, LDB2, ACTN1, RASL11B, MT-CO2, HPGDS, RASSF7, PTPRG, SOX6, FN1, FHOD3, SNX8, MAFB, HSP90AA1, TACC1, ANXA2, COLEC11, CPM, LOXL1, CITED2, PTEN, TCF21, BICC1, MANSC1, PARVB, CTBP2, TNNT2, HDC, MCTP1, CDS1, SESN1, GET1, TNC, UNC13B, RAC2, ST6GAL1, FBN1, GGT5, EFNB1, TMEM176B, SGCB, SLC45A1, DNAJB2, NINJ1, DUSP2, ANKS1B, PMVK, SLC17A3, VGLL4, HSPA6, SORBS1, SMPDL3A, EXPH5, IQCJ-SCHIP1, FABP5, GSE1, LUM, TMEM44, C7, PPP2R1B, LAPTM4A, CSDC2, TCEAL2, CCDC198, SHISA2, GAPDH, ALOX5, SPP1, EMP1, SQOR, BPTF, GATM, DLG2, SLA, THBS1, CD52, FXYD5, MAPK1, COX7C, CTSD, PRR5, KIF1C, MT-ND1, ISLR, CREB3L2, SLC7A5, ELOB, CCNH, SEC62, PAM, ENAH, CA2, TIMP1, ID2, ZFYVE9, ISG20, RAI14, CLTCL1, PIP5K1B, RPS12, STXBP2, CD247, TYRO3, TSEN54, ANKRD9, CARD11, PBX4, VAMP2, NRXN3, CA12, ENPP3, ZNF185, GALC, KIAA1671, BBLN, MYO1B, MXRA8, MIF, FRY, NCOR2, SUGCT, PRELP, FGFR4, NFAT5, ZFP36L2, COL12A1, COBLL1, CLIP4, C1S, UBE2E2, TEAD1, IARS1, WWP1, MT1E, SPTB, C1QTNF1, KLF12, PCYOX1, RPL36A, ADGRE2, TPSAB1, COL5A1, CBLB, SMURF1, MAST4, DEFB1, DENND3, SPECC1, AASS, ETHE1, ELF3, CCL2, MYH11, EMILIN2, NHERF2, MED13L, HSBP1L1, LITAF, AKNA, PAK1, VWA5A, RPS29, IL7R, SPINT2, C1orf115, INHBA, GPSM1, SIK3, OLFML3, DAB2, NDUFA7, ITGA1, CTSV, MT-ND4, ENOX1, SOX5, GNLY, IL32, NQO1, TRIM54, NFE2L1, CDC42EP5, ANKRD28, S100A4, PHLPP1, DYNLL1, STAG1, CTSC, PRKCB, PDE10A, GCSAML, TSC22D1, OAS1, ARHGEF26, RPL7A, F2R, SMIM1, ZDHHC6, CHPF, KCNQ3, COL3A1, MAPT, CADPS, EHD4, LTBP2, CTSK, MFSD6, INTS12, TM4SF1, MYO5C, COXFA4L2, PHACTR4, HIPK3, CAPN2, TSPAN4, NUPR1, SLC25A4, SLC8A1, MAP4K4, SLC28A1, CD81, DUSP6, COL1A2, MSI2, DMKN, RPL26, CD2, PRDX6, DGKH, TMEM150C, ZBTB20, MTSS1, CCDC92, LSP1, THBS2, MYH9, CPNE8, INSYN1, CTNND1, MYH10, PRKCH, EFNB2, SH3D19, DOK2, MT-CYB, CAVIN2, SLK, UNC5C, INTS6, PLPP1, NICOL1, MSRB3, GDF15, SYNJ2, CYGB, CRYBG1, PLA2R1, SAMD4A, UQCC3, MBOAT7, DUSP1, RCAN2, TMOD3, NRP1, IL18R1, EFEMP1, UGT2B7, CD53, SLC7A8, PDE4DIP, RGS6, ANAPC16, HMGB2, VAMP8, ROBO1, DYNLT1, HINT1, CEP85L, METRNL, PTPRO, MT1M, RPS27L, RERGL, ATP5IF1, GPC3, SSBP2, PRDX4, PDS5B, KLK6, SLC25A6, CHST11, PRX, ROCK1, HLA-DQA1, RGL3, TLE4, P4HTM, RCN3, EFHD2, TTN, DAAM2, PSAP, AHNAK, TECR, IRS2, RPS26, PRKG1, PACSIN2, MYCBP2, ZEB1, SPARCL1, WASHC1, GPNMB, PRKX, SNU13, PCMTD2, TPD52, BMP2K, SH3BGRL3, RPL38, COL8A1, PPP1R12B, CRYAB, SELENOW, MAOA, HMGN3, C1R, COXFA4, GRN, PTGS1, SLC38A11, PCMTD1, WFDC2, DNAJB1, RHOBTB2, PTPN21, ENPEP, TYROBP, GPHN, RPL7, SPATA18, PPP1CB, SPTAN1, AQP3, F3, SERPINH1, TIMP3, COL13A1, ATP1B3, STX3, KANK1, WDFY2, SRP9, PROCR, MME, RHEB, WASHC3, GADD45A, CRELD1, PTP4A3, SETBP1, MARCKSL1, SIK2, COL4A1, LNX2, DPYSL3, CLEC2B, SBF2, APLP1, CDK8, ZNF609, RPL31, BIRC6, NDUFC1, CAV1, THY1, KIF5C, ADGRL3, HLA-DPB1, ANKH, ERC1, BAMBI, ARHGDIB, PTPRD, NEDD4L, CDK14, PDK4, RETREG1, NFKBIA, FBXO21, TNS1, COL6A3, UBR3, SH3TC1, ADARB1, MYO1D, KCNJ16, SPSB1, TCEAL4, CALM2, KBTBD11, COL16A1, PERP, GRIK2, TRIM8, SSB, PRNP, CA9, CMC1, ARHGEF37, PELI1, RARRES2, FTH1, SELENOM, HLA-DRA, MAGI2, ANKRD17, PLD3, RABGAP1L, ABRACL, TCN2, GATA2, RARB, ROCK2, PCOLCE, CLMN, SULF1, USP9X, FOXD2, SAMD11, PBX1, SEMA5A, SORBS2, KIF1B, NFIB, TNFAIP6, CCL4, RHBDD2, MFAP4, MTHFD2, TNFAIP3, MT-CO1, VAMP5, HIGD1B, DCDC2, FZD2, HPCAL1, CD3D, MGAT5, CNST, TAMALIN, LCP1, PDE7B, CD69, RPS14, NDRG1, PRDX5, PDPN, RASAL2, MT-ND5, UNG, EEF1B2, DGKG, CORO2B, EBF2, ZC3H7B, ZBTB46, FHL2, LAMP1, KIF13B, PVR, ST3GAL6, PCOLCE2, BCAS3, STAT1, ARHGEF12, SRM, CAVIN1, ARRDC2, ATOH8, NRGN, BCAR3, SYNPO, PLTP, AREG, DENND2B, FBXO34, PDE4D, ENO1, VCAM1, AUTS2, ECE1, NFKB1, PLXDC2, ADAM12, BEX2, GPSM3, PGK1, OCIAD2, TEF, MYO1E, PDE1C, TPPP3, CALB2, OLFML2B, SLC9D1, SCAPER, CKLF, CLDN11, CREM, CRIP1, DOK6, CRISPLD2, CTNNBL1, DAPK1, SLC12A2, CACNB2, CARMIL1, B4GAT1, SMAD6, RHOC, SOCS3, NAPEPLD, RGS13, PEA15, BGN, TAF15, VASN, RPS25, EVI5, PRICKLE2, SYAP1, CDK2AP2, TPST2, SMCO3, COL4A5, NPAS3, PARD3, MZT2B, PFN1, RPS19, CCL3, RGS10, SLCO3A1, PRMT2, LOX, NIBAN1, CYP3A5, ATP10A, FAF1, RNF130, SAT1, TNFAIP8, DHRS3, DDR1, WDFY3, PALS1, PTBP3, COL15A1, GZMH, BMPR2, WASL, LAT2, TPT1, TENM3, MT-ND2, ADGRF5, KIF12, SUN2, RELB, C1QC, MAP1B, APLP2, RIN3, HILPDA, DCXR, PARP8, SLC1A5, RGS1, NRIP1, BICDL1, PLOD2, AMIGO2, DDIT4, CD96, ARHGAP44, SLC38A10, STAT4, DMAC1, LIMK2, RPL8, NFASC, GTF2A2, MYL3, ITGB2, EPDR1, AIF1, TPSB2, FBLN2, MKLN1, SOD1, RPS27, LAMC3, PPFIBP1, PLBD1, CD36, LEPROT, LZTS1, BLVRB, COX4I2, DCBLD2, CUX1, AEBP1, PRKCI, RDX, TGOLN2, BAZ2B, GNG2, SPAG9, NDUFA3, CALM1, TENM2, FRMD3, CAMK1D, PNP, CD9, CXCL14, ARHGEF3, C8orf58, PHF21B, LRP2, PTPN13, FNBP1, ZNF331, TLE3, KLRD1, STK17B, DUSP23, C1QL1, MYLK, CXCL12, ECH1, ACTA2, RPL18A, SMAD3, TXNRD2, CAMK2D, SLC24A3, APOL2, EBF1, MLPH, ABLIM1, TXNIP, CSPP1, CRIM1, RPLP0, PDIA6, SPCS3, ARIH1, FBLN5, RPS21, LPP, CTNNBIP1, ADAMTS9, CKB, TMED9, LTC4S, MAP3K8, GCSH, RANBP2, RHEX, PRDM5, SLC48A1, MT-ATP6, SLC22A2, ITM2A, MGAM, NLRP1, ASAP2, TUBB2A, GEM, C1orf122, CCL4L2, ZFHX3, ITM2B, CD47, PDE5A, KCNIP4, PHLDB1, TGFBR3, MYL12B, AFDN, ALDOB, SLC31A2, MIB1, FYN, SQSTM1, AKAP13, FAM180A, TMEM176A, TMEM178A, ASXL1, ORMDL3, MROH1, PARD3B, SLIT3, ARHGAP18, HSPB6, PARD6B, G0S2, DCN, COL18A1, PARD6G, CNDP2, FMN2, CPEB3, RPS18, SLC18A2, RORA, SAMD8, ALS2CL, RHOH, TRAPPC4, ARHGEF6, MGST1, MT1G, IL2RG, CR1, CD74, CD83, ARHGAP15, IFITM3, CASZ1, RCAN1, CYTH1, DOCK1, RASSF8, GAS6, FTL, HSPA12A, TLN2, GHR, CST3, EIF4G3, IGF1R, CDC42EP3, LDHA, FOSB, DPY19L3, ELMO1, LRFN4, RPS6, CD82, KLF7, PIM2, MSRA, PCSK1N, MITF, KIAA1549, RAMP1, APOE, SDC4, NDRG2, CANX, HERC1, ADAMTS19, B9D1, RAPGEF5, APBB2, ARHGEF7, PALLD, BICD1, SDC2, SLC22A5, VCAN, APOLD1, SH3RF3, TOP1, ARF6, FER, CYTH3, BACE2, PKM, NEDD9, ITGA11, LGALS8, ARMH4, RPS7, PDLIM7, GMFG, CRB2, CYB5A, ARHGAP26, NCSTN, AGRN, S100A13, COL14A1, JUP, LMOD1, CGNL1, HLA-DPA1, BCAM, GAL3ST1, ARID1A, CPEB4, MRTFB, PPP6R3, USP34, FXYD1, PAQR7, PLCB4, DOCK2, HSPB1, ELOVL5, CAPG, TNS2, HSPA1B, ATXN2, CLDN5, BEX4, AOC3, ARHGAP10, MRGPRF, PLAAT4, ADD3, SERPINE1, NID1, ACSM2B, APRT, MAPRE2, EMCN, RIPOR1, TNRC6B, RPSA, MOB3A, CRLF2, TMCC3, DNPH1, SOCS1, FXYD2, ZBED11, PTH1R, FOXC1, STARD3NL, NPHS1, BTBD9, PPP1R14A, PRKN, CNKSR3, CACNA2D1, AKAP12, EPAS1, DNAJB9, DNMBP, HSP90B1, ZBTB7C, SEMA3B, TMSB10, DAG1, DYNC1I1, NFIC, TRAK1, HTRA1, CHD9, S100A16, SMCHD1, USP53, ATP6V1F, AGTRAP, SRSF7, CCL5, ERN1, DIAPH2, MGAT4B, ALOX5AP, PCED1B, COL23A1, CD2AP, CRY1, APOD, SYNE2, PLAAT3, SNCA, CTDSPL, CAVIN3, DDX27, TANK, MGP, ANO3, AKT2, PLAC9, ATP2A2, COA8, IFI27, GAS1, NLK, PIGS, VSIR, STARD13, RIC3, ATP1B1, ST6GALNAC3, SFMBT2, CACNA1C, PLN, TTC28, ANO1, ARHGAP24, BKGD, NTM, CD59, CCDC80, CHPT1, GZMK, IL33R, HMGN1, ITM2C, BNIP3, EZR, RNF220, CELF2, EMP3, CD24, TSPAN2, PITPNC1, SLC3A1, CLDN3, KLHL29, LAMB1, TMEM259, SCD5, BMP7, IKZF1, SLC2A12, MYLK3, SRGN, FNIP2, PRKCA, SLC6A13, PRKAR2B, EFCAB13, SNRPN, BCL2A1, PPP3CA, POSTN, FLRT3, ABCA1, FILIP1, JMJD1C, DPYD, CTNNA3, PRR16, POU2F1, IMMP2L, RSPH3, CXADR, MAP6, BAIAP2, ACSL4, RPL28, PCBD1, WFDC1, ITIH5, SH3BP5, PPP1R15A, TMEM91, SPOCK1, HSPE1, CSRP1, PTK2, FADS3, TMEM131L, CYS1, CEP350, LTBP4, STX7, TNNC1, POLR2L, SPATA13, PCSK6, CRYL1, CCBE1, TMBIM4, ASH1L, MTRES1, SOS2, THSD7B, PTMS, ACKR3, LRP10, UBE2H, BIRC3, ZFPM2, MXRA7, FOSL2, PHYHIP, GZMA, GBA3, RPS15A, COL4A4, FOLR1, HIP1, TSTD1, NOTCH2, CDC42SE2, PDZK1IP1, SERF2, IGFBP2, ECHDC2, SLC16A10, AKT3, MYO9B, ABLIM2, HLA-DQB1, PLEKHA1, GALNT14, AFF4, MYO1C, PDE7A, FABP7, TPSD1, MT-ND3, CCS, MEIS2, NUCB1, PAPSS1, CERCAM, EGR1, MYL12A
Column: jitc-13-1-s004.xlsx-Fibro-symbol

Paper: PMC11748785 (part 2 of 6)
